Paper: PMC11172698
Source: Rummagene, which extracts columns of genes from supplementary tables. Genes are given as human symbols even where the study used another organism, and not in the table's order.

Column: materials-17-02495.nxml-Table_2-Sample; materials-17-02495.nxml-Table_3-Sample
Genes (5): BTNL2, DNAJC21, FANCB, FANCC, HLA-DRB1
